Gene lists read by software from the paper's tables and supplementary files (Rummagene). Names were converted to human gene symbols, whatever the organism studied; row order is not kept.

Genes (99): ABCF1, ADD1, AKAP1, ANXA2, ATXN1, BAD, BRF1, CAD, CAMKK2, CCDC6, CCR5, CDK16, CFTR, CLASP2, CTNNA1, CTNNB1, CTPS1, CTPS2, DBNL, DES, DPYSL3, FLNA, FXYD1, G3BP1, GP1BA, GRB14, GSK3A, GSK3B, H1-4, HDAC1, HDAC2, HDAC7, HSF1, IRS1, ITGB4, ITPR1, KLC2, KRT19, KRT20, LASP1, LATS1, LSP1, MAP2, MAP2K6, MAPK1, MAPK3, MCM2, MOB1B, MRTFA, MUC1, MYH10, MYH9, NDRG1, NEDD4L, NFATC4, NOS3, OPTN, PARN, PDCD4, PDCD5, PDE3A, PDHA1, PEA15, PGRMC1, PIKFYVE, PKD1, PML, PPP1R12A, PPP1R12C, PRKCD, PTK2, PTPN1, RABEP1, RANBP3, RCC1, REEP4, RGS3, RPS3, SLC9A1, SORT1, SQSTM1, SSB, SSRP1, STAT1, STAT3, STMN1, TAGLN, TBC1D1, TBC1D4, TNIK, TPD52, TPPP, TRIM28, TSC2, UBE2J1, VDAC1, VIM, WDR77, ZC3HC1
Column: pone.0090948.s008.xlsx-Tabelle1-Unnamed_66; pone.0090948.s009.xlsx-Tabelle1-Unnamed_110
Caption: large number of quantifiable phosphopeptides these must be viewed on a separate excel file (**File S4**)  In this excel file we display all measurable phosphopeptides (5409) in all cases (12) from all arms of the workflow (non-enrich, IMAC, TiO2). We display the Uniprot accession number, full protein name, phosphorylated residue number on full length protein, identified peptide sequence, confidence score of phosphorylated residue (pRS probability), t-test p-values for each arm of the workflow, and log2 T/NT ratios for each phosphopeptide on average across all cases, and in each individual case. We also display biological/functional relevant information if known to each phosphosite (from PhosphoPhositePlus), and to each protein (from GO and DrugBank databases).(XLSX)  Click here for additional data file

Genes (22): ABCF1, CCDC6, CLASP2, GP1BA, HDAC1, HDAC2, HSF1, IRS1, MAPK1, MAPK3, MARK2, MRTFA, NDRG1, NFATC4, NOS3, PDHA1, PKD1, PML, PTPN3, SNAP23, SQSTM1, VIM
Column: pone.0090948.s008.xlsx-Tabelle1-Unnamed_76; pone.0090948.s009.xlsx-Tabelle1-Unnamed_120

Genes (6): MYH10, NDRG1, PML, PRKCD, RPS3, TRIM28
Column: pone.0090948.s011.xlsx-All_DNA_rep_phos-Unnamed_29
Caption: all proteins containing ‘kinase’ in their name and imported these to Figure 10 & **File S7**  Here, in the first sheet of this excel file, we display all significantly modulated phosphopeptides from proteins associated with Tight Junctions, Adherens Junctions, and Focal Adhesions. In the second sheet we display Integrin phosphopeptides. In the third sheet we display all phosphophopeptides from Kinases. In the fifth sheet we filter significantly modulated phosphopeptides (p≤0.05) from kinases which were measureable in all specimens. In the sixth sheet we display all phosphopeptides from DNA repair proteins and in the seventh sheet filter all those phosphopeptides from DNA repair proteins which were significantly modulated (p≤0.05). In the eighth sheet we display all those phosphopeptides from proteins associated with the GO term ‘migration’.(XLSX)  Click here for additional data file

Paper: PMC3966770
